Paper: PMC12783633
Source: Rummagene, which extracts columns of genes from supplementary tables. Genes are given as human symbols even where the study used another organism, and not in the table's order.

Column: 41467_2025_66966_MOESM7_ESM.xlsx-Sheet1-Unnamed_1
Genes (100): APOBEC3G TRIM56 YTHDF1 FAM120C ATXN2 DDX6 IGF2BP3 FMR1 ALG13 RBMS1 G3BP2 CTIF ATXN2L XRN1 SECISBP2 AGO1 SND1 FXR1 EIF4E2 SYNCRIP STAU2 NUFIP2 UBAP2 RC3H1 PUM1 LARP4 ANKHD1 DHX57 LSM14A IPO8 AGO3 MEX3B PRRC2A FXR2 NFX1 IBTK PUM2 EIF5A CNOT2 IGF2BP2 ZCCHC3 GPBP1L1 PCBP2 MOV10 CPEB4 TOP3B FASTK G3BP1 EIF4E3 LSM12 ASCC3 GIGYF2 TNRC6A CAPRIN1 APOBEC3F FAM120A R3HDM2 SMG7 DDX3X GPBP1 R3HDM1 ZC3H7A CNOT3 PABPC1 YTHDF2 HELZ LIN28A FUBP3 ZC3H7B TNRC6B UBAP2L TUT4 LARP4B TRIP4 USP10 TDRD3 MKRN2 CNOT1 RBM47 TUT7 PRRC2C AGO2 LARP1B OTUD4 ANKRD17 IGF2BP1 EIF4E LSM14B CSDE1 AGO4 ZFP36 EIF4G2 ZNF598 PRRC2B BYSL STRAP PABPC4 UPF1 RC3H2 EIF4ENIF1

Column: 41467_2025_66966_MOESM11_ESM.xlsx-Sheet1-Unnamed_1
Genes (313): CKAP5 ZNF512 DNAJA1 ZFYVE9 ZCCHC8 MXD1 PRKCD SQLE GOLGA3 RALGAPA2 RIOK3 XPOT ARMCX3 RNF145 ABHD2 NUP62 IDI1 LIN54 KLHL2 ATRN SMAD3 PCYOX1 RAPGEF2 DNAJB1 PGM3 CHAF1A PXYLP1 LGR4 ZFHX3 TAF13 BMPR1A GCC2 TES KIF21B FTSJ3 SECISBP2 SEC63 ATOSA KLHL24 EZH1 WEE1 SPAG5 SEC23B DST SMARCAD1 PLRG1 OGA RFC4 SLC2A3 STAG2 PLAGL2 LMO7 H1-0 HIVEP1 HSP90B1 KDM7A VCL IFNLR1 MYO18A RFX7 HSPA13 ZFTA USP37 HIPK1 NFIL3 AHNAK HMGCS1 LONRF1 CCDC71L BUB1 DNAJC6 ANLN TNKS NR2C2 STC2 GEMIN5 LSM11 CSNK1A1 NAMPT ARHGAP5 LRRC8D UAP1 MBNL2 TOMM20 ACVR1B SDE2 ADNP2 ATP2B1 NHSL1 LRRFIP2 GIGYF1 SLC25A37 RASA2 DCUN1D4 LDLR DUSP3 ZKSCAN1 BTG2 POGZ MAPK8 AARS1 IQCB1 OTUD7B ZNF518A FKBP14 IARS2 CORO2A IFIT5 RERE DNAJB9 CNIH1 SIRT1 GATAD2B ANKRD11 TRIM4 ENAH DNAJC11 UTP20 EIF4B TAPT1 SNX5 AMER1 TBL1X BCAS2 PCMTD2 PABPC1 TGIF1 CGGBP1 GPCPD1 COPG2 TAF7 ATF7IP INSIG1 TMEM68 ZFP36L1 GTSE1 GNL3 NUP58 ING3 ZNF460 NAP1L1 ZBED6 CENPF PTK2 GTF2H3 SIX1 FNDC3B SIAH1 PCMTD1 PLD1 ANP32B LARS1 RBM8A FOXO3 PHLPP1 KLHL42 CD2AP MAML2 KDM4A RPS6KA5 WWTR1 TNFRSF10B BTG1 ZFP36L2 PARD3 CYTH3 RNF43 SINHCAF ACVR2B KIF13A NARS1 RMND5A CORO1C VEGFA UGP2 MGAT4A CDC6 TBC1D20 TCF7L2 BCL7A ITPR1 HSP90AA1 PFKFB3 KIF1B ANKRD50 FAM135A MEX3C DYRK3 ZKSCAN8 EIF4G2 NCEH1 B4GALT5 SP1 GFPT1 SCAND3 HSPD1 B4GALT4 CEBPG SLC19A2 SH3BGRL2 EIF1AD SPRED2 MTHFD2 IFNGR1 EPB41L5 NUDT21 BICD2 TSEN2 ENC1 E2F7 DDX6 KSR1 SLC7A2 TXNIP ARHGAP26 DUSP16 HSPA8 CHD2 SUSD1 SNX25 EIF2S3 BTG3 CHMP1B STARD13 EZH2 R3HDM2 STK39 TRMT11 MSMO1 CBX4 DLGAP5 CLCN3 TCEA1 PPIP5K2 PRMT2 TRAM2 KDM6B ZFAND3 PKD2 UFL1 NOP2 JADE2 BCAT1 CDC16 EIF5 AUNIP EIF1 RC3H2 ARHGAP17 BLTP3A EDEM1 RFC3 KANK1 GARRE1 SLC25A36 MCM6 RGMB TBC1D8 LARS2 ENTPD7 CSNK1G3 CCNG2 GRB10 PSAT1 SLC38A2 CD55 PLSCR1 BRIP1 CNOT6L SLC38A1 PHF3 NSL1 RYK TPM4 FNDC3A GAB2 HMGCR HELLS SNTB1 REV3L TNS3 ZC3H8 NSUN6 ATAD5 PLEKHA7 PDCD4 CREBZF TEX2 AGO1 KLF9 SPATS2L SPRY1 ZNF292 TRPM7 ARHGEF10 HSPA9 SEL1L PREPL CAP1 RESF1 RRBP1 POLR1D ARRDC4 HSPH1 KLF10 ITPRIPL2 SOD2 SESN3 CHORDC1 NMD3 NOL4L TMEM135 SPIN4

Column: 41467_2025_66966_MOESM11_ESM.xlsx-Sheet1-Unnamed_5
Genes (436): GYG2 ASNS ANPEP SLC25A10 ALDH1B1 CYBC1 TOMM22 EIF3D CD276 PIGU MAP3K11 SLC61A1 DNAJC19 MYBBP1A DTX2 PCK2 RAB5C MYDGF DBI FUCA2 NKIRAS2 ATP6V0E1 PDLIM7 PC SLC52A2 GNS KIF1C MACROD1 SLC35F2 SERPINB6 EXD3 HADHB ATXN2L LDLRAP1 SLC25A1 PPIH CAPN2 MCM2 ARF3 AHSA1 UQCRC1 RPS8 HSPG2 TBCD PTTG1 SLC12A7 PYCR1 PFN1 DIRAS1 ATP5MK RNF187 RPL34 PPP1R16A RRP7A ZDHHC3 QSOX2 RPS3 PCDHGC3 NME4 SH3BP1 PEPD NR1H2 BANF1 DAP EIF1B CDC42EP1 PLA2G15 SLC7A5 MRPL12 CERCAM CD151 PPOX MT2A NFKBIL1 PYCR2 CYTH2 SLC1A5 HES6 NDUFS3 FGFR4 ADI1 GAS6 DGKZ NEDD8 CD320 DHCR24 UBE2L6 VAMP8 ADGRE5 ACSF2 SLC8B1 PLIN3 SLC75A1 DAGLB B4GAT1 SRRT NDUFB2 MZF1 SSU72 TATDN2 BBC3 ERBB2 MANEAL PCED1A VWA1 NUDT16L1 ESRRA BLTP2 GNPDA1 NDUFS6 HECTD3 TRAPPC1 FMNL3 FASN LMNA ENDOG ASPHD1 EXT2 GUCD1 RPL36 H1-2 MMP15 BNIP3 MPDU1 RNF26 IDH3B EPHX1 RPA2 RPS26 CTSC TOR3A NHERF1 TTC7A PKD1 MIIP GNAI2 EI24 CHMP1A CDC45 USF1 POR MBD6 FBXO31 TMED9 ACTG1 ARHGEF17 GCN1 GDI1 TPRN LSM7 IMPDH1 BCR PSMD2 PCTP PUS1 RNF157 PKM PIGS CCDC86 FLCN QSOX1 LSM8 TPT1 PHLDB1 ATAD3B UBE2T SLC39A7 UNC119 SAPCD2 CCDC57 NOL6 TIMP2 UNC13D CDC20 SLC3A2 SPG21 TAB1 MKNK2 TSPAN17 CYB561A3 LRRC45 SERPINE2 GM2A FAM193B HSPE1 PGAM5 NEU1 ENO2 PTPRF SLC17A9 PLXNA1 PANK4 HSPA1A SIRT2 CD74 UNC45A HAX1 AP2S1 TPI1 EBP UBALD2 ELAC2 INPP5A ISOC2 SIPA1 DMPK BCAR1 CIRBP HYAL2 SEMA6B ELOVL1 XBP1 NDRG1 LAMP2 RXRA CTSD LRRC3 COXFA4 SHMT2 FAM174C ATF5 TUBB4B RPL35A SLC43A1 DHRS3 DPYSL2 DCXR ZBED3 GNPTG EFHD2 DDB1 AURKAIP1 TMEM109 ACSS2 GPI SLC39A11 ARIH2 SLC7A8 TUBA1B PCMT1 VEGFB CALR CYFIP1 CST3 JAG2 DYNC1H1 PLOD1 VASN PLEC PARK7 SEC13 LGALS3BP GRN SYNGR2 GSN ACTB ICAM1 ACACB CAPZB CNTNAP1 DECR2 WDR1 COX7A2L PLPPR3 IRF9 AQP3 VAMP2 OGDH GALNS TIMM44 CFD SLC5A6 CEBPA EHD2 UBB ARSB CALM3 MYL6 CSK LASP1 NAGPA LRP5 TUBA1C DNASE2 KIAA2013 PLK1 POMT2 DCTPP1 TSPAN14 SCAMP2 POMT1 GMDS GALNT2 SLC25A6 RPS14 EEF2 H2AC25 DDRGK1 PCBP2 GAA FLOT2 TUSC2 CNPY2 LDHA NACA GRWD1 DHX37 ULK1 TRIM25 VCP GLMP PPP6R1 PLXNB2 NLGN2 RASSF7 LONP1 EIF3L HTT MRPL27 CDC25B THRA HPS6 MVD DHCR7 LRP1 ECI1 FKBP4 AGRN CNOT12 EARS2 UNC119B DYNLL1 COX6B1 NTMT1 CSRP1 LTBP1 PTK7 TBCA ACAT2 SLC38A12 GPT2 PDIA4 HNRNPL DPP3 SEMA3G CD82 MDH1 ABHD4 RPL13A RPS20 MAP2K3 MRPL28 CDT1 H1-10 CSPG5 TIMM22 TTC38 UBXN1 RPL17 POLR2A ACTR1A ITGA5 RHOG NOP16 NHERF2 UQCRH AJUBA CLUH RNPEP ANXA7 BIRC5 E2F1 PMPCA RPP40 HAUS5 SORL1 SLC26A6 PARP12 CNN2 RBM38 RNASEK PSPH B4GALT1 DBN1 FAAP100 SREBF1 ANXA11 UBL5 FLNA TUBB6 LZTS2 PPP1R14B SLC1A4 TMEM18 IGFBP4 TRIB3 TP53 PIM3 LYPLA2 SDHA ARPC4 ST3GAL4 GYS1 TUBA1A KLC2 TSKU CTSA AP2M1 ABCB8 HDGF ECHS1 ARL4D PLA2G6 LAMP1 ARPC1B ZYX LSS SLC29A4 SLC6A9 YKT6 CBR1 PEBP1 TMEM59 ABHD12 COLGALT1 TTYH3 FBXL19 SLC2A4RG SCAMP3 SLC39A14 ARHGEF40 LIMK1 ATF4 SCARB1 MSRB1 CFL1
